Paper: PMC5114680
Gene lists read by software from the paper's tables and supplementary files (Rummagene). Names were converted to human gene symbols, whatever the organism studied; row order is not kept.

Column: srep36630.nxml--Gene
Caption: LAD and LVA. Of those, 39 genes were also significantly related with AF type (**Table 3**)  Genes of the calcium signaling pathway associated with LAD, LVA and AF type (in alphabetical order)ADCY2ADCY9ADRA1AATP2B2CACNA1ACACNA1BCACNA1CCACNA1DCACNA1ECACNA1ICACNA1SCAMK4CHRM2CHRM3EGFRERBB4GNA14GNALGRM1GRM5ITPR1ITPR2LHCGRNOS1P2RX7PDE1APDE1CPLCB1PLCB4PLCG2PLCZ1PRKCAPRKCBPTGER3RYR1RYR2RYR3SLC8A1TACR1
Genes (39): PTGER3, P2RX7, ITPR2, CACNA1D, PLCZ1, GNA14, PDE1C, CACNA1B, PLCB4, ATP2B2, LHCGR, ITPR1, ADCY2, RYR2, CACNA1I, PRKCB, PLCB1, SLC8A1, PDE1A, PLCG2, ADCY9, CHRM2, NOS1, ADRA1A, GRM5, CACNA1E, ERBB4, CAMK4, PRKCA, GRM1, CHRM3, RYR1, GNAL, EGFR, CACNA1C, CACNA1S, CACNA1A, RYR3, TACR1
